Paper: PMC9617858
Source: Rummagene, which extracts columns of genes from supplementary tables. Genes are given as human symbols even where the study used another organism, and not in the table's order.

Column: 41467_2022_34053_MOESM2_ESM.xlsx-Table_S3_fusion_transcripts_cur-gene1
Caption: disruption is a likely explanation for reduced gene expression (Supplementary Fig. 9a, Supplementary Fig. **1**)  Supplementary Data 1
Genes (39): MAPRE2 ATP6V1C1 GPAM USP7 RAB2A MMP14 AEBP2 UBE2E2 SEMA3D SLC35D2 NAV2 ITPR1 UBR5 SEMA3A SLC16A7 LGMN PRKG1 IMMP1L ELP4 MTERF1 CBFA2T3 NGLY1 SUMF1 VPS26C FAM120A IPO11 MON2 NCALD PRIM2 PLCG2 KLF12 CIAO2A SERGEF DCTD USP15 PPM1H TOP2B GGH BTBD7
